Paper: PMC11103808
Source: Rummagene, which extracts columns of genes from supplementary tables. Genes are given as human symbols even where the study used another organism, and not in the table's order.

Column: CEH-9-51873.nxml-Table_1-Parameter
Genes (12): IL2 CCL5 IL5 CCL2 IL13 IL10 IL6 VEGFA IL4 IL18 IL17A IL7
